Paper: PMC8913945
Source: Rummagene, which extracts columns of genes from supplementary tables. Genes are given as human symbols even where the study used another organism, and not in the table's order.

Column: DataSheet_7.xls-reverse_sample_Infection_vs_Con-Unnamed_12
Caption: (|log2FC| > 0.5, |diffMethy| > 0.1, and P < 0.05) ( Figure 3B and **Supplementary File 7**)  Click here for additional data file
Genes (292): STRBP, LDB2, VIPR1, CHD7, CPXM2, GPR21, SFT2D1, EFCAB14, MREG, C2, SEMA4D, ERBIN, NCS1, GABRB2, PITPNM1, SV2B, RIN1, MYMK, TREX1, SDSL, ADGRE2, PRSS54, PTGFR, SELP, CD226, TGFB3, MYH7B, CD48, DDHD2, INSYN2A, RNF208, IRF7, SDC1, RBPMS, CLN8, PRDX1, CRP, FADS3, ANO5, MYRF, VSNL1, ACVR1C, SLAMF1, NFKBIL1, SLC25A13, DHX58, MGAT4C, DEGS1, LYPD1, MAMDC2, SGCE, EAF1, ASPNAT, ALPK2, TMEM74, SH3GL3, HCLS1, KMO, MAVS, WNT7A, CAV2, TNS1, CLIP4, P2RY1, PLA2R1, HKDC1, GCNT4, NCKAP5, WNK1, CPNE8, JAM3, ARHGAP23, STAT4, BCAS4, DOK4, CHRFAM7A, VCAN, KCNJ5, SLC25A34, DNAJB2, WDR93, TMC7, CCNF, CWH43, BMPR1B, HS6ST2, GPR37L1, COG7, MCF2L2, RGSL1, SULT2A1, POU3F1, CCDC110, SCD, HMGCLL1, PLEKHH1, NRXN2, PCK2, JPH4, HLA-DMA, DES, DIP2B, JAK3, SELENOP, TSHZ2, ARRDC2, NANOS1, MID1, VSTM2A, IFI30, EVA1C, ASPM, APLN, QDPR, EPDR1, GPR156, PLP1, MGST2, ATM, MELK, SH3GL2, NABP1, GAB1, VWA1, LIPM, FMO1, MRPL20, LYZ, FAM81A, SYNGR3, SEMA3B, SFI1, COL9A2, MSR1, GNAI1, MKRN3, ABCB10, MIF4GD, DLGAP4, CD53, ALOX5AP, TM7SF2, AASS, ZPBP, MAN2A1, ALAS2, CALCA, PKD2L1, IRF6, RHOB, ANOS1, ZBP1, WSCD1, STXBP2, SLC15A3, CCDC116, NGEF, FGFR2, MAP4K4, ALDH1A1, PHF1, MDH2, FAM216B, SEMA3D, MX1, HSPB2, DTNBP1, TEKT1, PPP1R14A, COPZ2, TWSG1, CCL5, H2BC5, TRPV3, MCM2, RET, ADAT1, GCSAM, IL23R, PHYHD1, ITGA3, EMILIN3, LITAF, IQCF3, ANPEP, APOA1, ROM1, PRKCD, CFAP43, PVALB, SHTN1, SLC31A2, ADGRG6, TOGARAM2, HPGD, ANGPTL7, ALS2CL, LMNA, TP53BP2, IRAK4, UBA7, JAKMIP3, NOX4, DBNDD1, PPEF1, CD3G, LGI3, UROC1, NFASC, NR2E1, ZAP70, KAZALD1, PXMP4, ALG6, PMVK, ACAT2, MMAB, HYCC1, ITGA4, CLDN11, NCF2, SLC12A1, DTHD1, KLHL4, ARHGEF9, DRAXIN, TONSL, PARVG, NKAIN2, CPVL, ACSM3, MCOLN2, CD6, AKAP5, CXCL10, NRROS, ANKMY1, YBX1, ERMN, GBP1, PLEKHB1, ASIC3, IL16, NPC1, FCGR2B, CD68, SLITRK4, HSD3B1, SMTN, IL4R, CYP2J2, FAM81B, HYAL4, KLHL40, WNT10B, CENPE, SELL, ALPK1, STS, FSCN2, SLAMF6, COX7B, CLVS2, SLC18A1, COL16A1, PTGDR2, GBP4, LRRC32, PAQR4, MICALL2, EMILIN1, CRHBP, KCNJ13, SNAPC5, PLAC8, CCDC88C, CD1A, EDA, KAZN, HSD17B12, KIAA2012, CADM4, MEF2C, GPLD1, CXADR, SCARB2, SLC35B2, RBMS1, RNF128, SPTBN5, ANHX, PET100

Column: DataSheet_7.xls-reverse_sample_Infection_vs_Con-Unnamed_32
Caption: (|log2FC| > 0.5, |diffMethy| > 0.1, and P < 0.05) ( Figure 3B and **Supplementary File 7**)  Click here for additional data file
Genes (274): ASPM, ACSM3, PITPNM1, PPEF1, IRAK4, MSR1, STXBP2, LIPM, CRP, EVA1C, WNK1, NR2E1, STRBP, JAK3, JAM3, CXCL10, COPZ2, TSHZ2, SCARB2, NFKBIL1, SPTBN5, FAM81A, SELP, SCD, SLC12A1, SELENOP, MAVS, VIPR1, RBPMS, GPR21, HSD17B12, IRF7, ZBP1, HKDC1, CLIP4, MGST2, CPVL, CD226, ALPK2, WDR93, GBP1, CALCA, HYAL4, HS6ST2, GAB1, NANOS1, MREG, FMO1, SLAMF1, MX1, BMPR1B, PPP1R14A, EMILIN1, SLC15A3, PLA2R1, ARHGEF9, TEKT1, ANHX, PLAC8, SLITRK4, GPR37L1, MCOLN2, MELK, SV2B, CPNE8, TMEM74, MAN2A1, RET, CFAP43, RNF208, PVALB, BCAS4, ITGA3, ANO5, TP53BP2, PCK2, ACAT2, TREX1, NPC1, NFASC, SULT2A1, MCM2, MKRN3, CHD7, IL4R, SFT2D1, NCF2, MAP4K4, TMC7, MAMDC2, SLC18A1, NKAIN2, CD3G, CYP2J2, MYH7B, RBMS1, POU3F1, CRHBP, MICALL2, P2RY1, SLC25A13, PKD2L1, IQCF3, NGEF, DHX58, KAZALD1, PLEKHH1, SELL, ALPK1, NCS1, JPH4, STS, FAM81B, CLDN11, SH3GL3, LMNA, PET100, SNAPC5, AKAP5, PMVK, SFI1, SDC1, COL9A2, ZPBP, RHOB, FADS3, CENPE, RIN1, CLVS2, ADGRG6, HCLS1, CD68, ANKMY1, SGCE, TOGARAM2, ADAT1, ANGPTL7, FGFR2, LGI3, DNAJB2, CCNF, RGSL1, MGAT4C, ADGRE2, LDB2, STAT4, DBNDD1, DEGS1, DDHD2, GNAI1, CLN8, LYPD1, MMAB, JAKMIP3, PAQR4, GPR156, KCNJ5, CAV2, ASIC3, SLC31A2, PRSS54, HMGCLL1, HYCC1, DES, TGFB3, SMTN, ERMN, MYMK, PRDX1, EDA, SEMA3D, GPLD1, PLEKHB1, DRAXIN, CCDC110, ANOS1, PHYHD1, INSYN2A, SH3GL2, SDSL, LITAF, ALAS2, CCL5, ANPEP, DIP2B, WNT10B, APOA1, LYZ, CWH43, PLP1, KLHL4, PRKCD, EPDR1, NABP1, CD6, ROM1, EMILIN3, VWA1, CD53, ACVR1C, CCDC116, C2, SYNGR3, ARHGAP23, SEMA3B, UROC1, SHTN1, WNT7A, GCSAM, CD48, ITGA4, ZAP70, MIF4GD, DOK4, GCNT4, KLHL40, EFCAB14, NRXN2, ATM, NRROS, SLC35B2, KMO, KAZN, QDPR, RNF128, MYRF, IL23R, TRPV3, COG7, PXMP4, FSCN2, CADM4, TWSG1, CCDC88C, ARRDC2, ERBIN, PARVG, MEF2C, HPGD, ABCB10, CPXM2, VCAN, MCF2L2, ALG6, ALOX5AP, DTHD1, TONSL, ALDH1A1, ASPNAT, WSCD1, MRPL20, TM7SF2, VSTM2A, FAM216B, UBA7, MDH2, DTNBP1, PHF1, GBP4, IRF6, KCNJ13, IFI30, LRRC32, SLC25A34, MID1, AASS, GABRB2, TNS1, SLAMF6, SEMA4D, DLGAP4, NOX4, PTGDR2, EAF1

Column: DataSheet_9.xls-1_3_quadrant-Unnamed_4; DataSheet_9.xls-1_3_quadrant-Unnamed_21
Caption: |diffMethy| > 0.1, and P < 0.05 ( Figure 3D and Supplementary Files 8, **9**)  Click here for additional data file
Genes (30): TGFA, FAM110B, GAB2, RAB32, CHST2, GUSB, ARSG, RHBDF2, MAN1A1, PON3, RNF208, PRDM16, ACLY, ITGA3, DUSP4, MYOM1, IL17D, MAL2, TMEM176B, EFHD1, ANTXR2, TRIM21, PARP10, DNHD1, RGS14, CAMKV, INSIG1, MTIF2, FLYWCH2, SPRY1

Column: DataSheet_9.xls-1_3_quadrant-Unnamed_6
Caption: |diffMethy| > 0.1, and P < 0.05 ( Figure 3D and Supplementary Files 8, **9**)  Click here for additional data file
Genes (32): EFHD1, RHBDF2, GUSB, MTIF2, DUSP4, TRIM21, PRDM16, DNHD1, ANTXR2, MYOM1, MAL2, FAM110B, APLN, ARSG, CAMKV, INSIG1, RGS14, TGFA, TMEM176B, CHST2, COL27A1, SPRY1, FLYWCH2, RNF208, GAB2, ACLY, ITGA3, IL17D, PON3, MAN1A1, PARP10, RAB32

Column: DataSheet_8.xls-2_4_quadrant-Unnamed_4; DataSheet_8.xls-2_4_quadrant-Unnamed_6; DataSheet_8.xls-2_4_quadrant-Unnamed_21
Caption: (|log2FC| > 0.5, |diffMethy| > 0.1, and P < 0.05) ( Figure 3D and **Supplementary Files 8**)  Click here for additional data file
Genes (39): SGCE, STXBP2, SFT2D1, FADS3, SYP, PITPNM1, CCDC136, NGEF, NRROS, C1QA, VEGFD, MDH2, SLC31A2, RBPMS, FRMD1, ITGA3, KCNA1, EPHX2, HS6ST2, LYPD1, VWA1, PROB1, DTNBP1, GBP1, ADA, SEMA4D, FSCN2, SOX17, TET3, SFI1, SLC35B2, EFCAB14, TPM2, MICALL2, CD8B, ACVR1B, ARHGAP23, SLC25A34, ARX

Column: fimmu-13-840399.nxml--Gene_name
Caption: 0.1, and P < 0.05 ( Figure 3D and Supplementary Files 8, 9 ). **Table 1**  Top 30 genes with an inverse correlation between DMR and gene expression in G. parasuis-infected porcine brainSEMA4DKCNA1ARHGAP23GBP1FRMD1VWA1SYPEPHX2NGEFCCDC136MDH2TET3EFCAB14SFT2D1ACVR1BC1QADTNBP1PITPNM1SGCEADASTXBP2HS6ST2CH242-402I11.1SFI1SLC35B2LYPD1TPM2ARXSLC31A2FADS3
Genes (29): SLC31A2, NGEF, DTNBP1, PITPNM1, CCDC136, KCNA1, STXBP2, EPHX2, SEMA4D, SFI1, VWA1, SFT2D1, ARHGAP23, TET3, MDH2, EFCAB14, LYPD1, GBP1, C1QA, TPM2, ARX, SYP, SLC35B2, ADA, ACVR1B, FRMD1, SGCE, HS6ST2, FADS3

Column: DataSheet_6.xls-Supplementary_file_6_differenti-Unnamed_1
Caption: down-regulated genes (fold change > 2, adjusted p < 0.05) ( Figure 2B and **Supplementary File 6**)  Click here for additional data file
Genes (742): SPTSSA, PADI2, UBD, SERPINC1, PHLDB1, CPXM2, ANKRD65, OPALIN, ARMC3, HMGCS1, TMEM140, CD72, BAIAP2L1, ELOVL7, EFCAB12, AGPAT4, CRP, RAP2A, MREG, INF2, CXCL16, DRC11L, FOXJ1, CYP7A1, DSP, SEC14L5, BATF2, NDUFB7, GJA4, CCR2, CCL8, KLHL40, YJEFN3, OLR1, LAMC1, TBATA, PXMP4, FRMD1, ANGPTL7, GTSF1, ZAP70, SPMIP10, CD3E, CALCA, HKDC1, IL10, PMAIP1, SEMA3B, KCNA1, CERS2, MAG, GPR65, TIMELESS, HERC5, ST6GALNAC1, SIGLEC5, IL33R, QRICH2, EVA1C, NEUROD1, TNF, DUOX2, PAPSS2, CXCR6, RAB33A, MS4A2, TPPP3, PLLP, CXCL11, CIT, TONSL, MYBPC3, KIF1C, RINL, PLCL1, KANK3, FAM181B, SUSD1, DNAH11, TBR1, CRYAB, TMEM63A, DHX58, PAQR4, CBLN3, ANGPTL1, UNC5B, FIP1L1, TMEM278, HHIP, FAM167B, PDYN, P2RY13, LRRC10B, RAB32, BCL6B, BUB1, TTN, C1QTNF7, SOX7, PHLDA3, FKBP14, PNPLA4, CFAP47, NMI, SLC16A6, PLXNC1, LYPD6B, SOX10, LGI3, NLRC3, PARP10, MICALL1, TTYH2, CD5L, SPINT2, GPD1, ABCB5, NKD1, GABRR2, ACKR3, TTR, PCK2, CFAP57, GREM2, PLEKHA1, PRIMA1, CES3, CD36, PIK3R6, TMC7, DTHD1, FAH, PGF, IRX3, IRX6, HLA-DMA, MAP2K7, CTLA4, NPR1, ENPP2, DRAXIN, C16orf89, POPDC1, DUSP5, KLHL4, SCIN, CCR8, IL23R, C10orf90, FSHR, CMTM5, DTX3L, DHCR7, SH3TC2, FBN2, HTR1A, SLC5A5, IL7, EPOR, ABCA1, CD3D, FAM53B, RAPSN, PHYH, LIPM, CRYM, GLIS3, PPP1R14A, SELE, DGKK, ODAD3, HBB, SLC22A8, CDK18, ADAMTS4, CDK1, PPP1R11, LRAT, COL11A2, IFITM1, SGK2, CD2, TUBB1, ALS2CL, GBP4, NIPAL4, FCRL3, CD226, MT-ND2, SAMD4A, JHY, GLRA1, ELOVL6, ASPHD1, TMEM144, IL17RB, KBTBD12, ALAS2, ACAN, CIITA, SRPK3, WIPF3, IL4I1, MOG, C1QC, MID1IP1, GAB1, CDC42BPG, ANKRD66, LPAR1, CALB1, DSC3, TRIM5, JCHAIN, TF, HTR1B, SACK1D, ANKRD22, DUSP10, CMPK2, CD37, FRMPD2, SFRP2, COLQ, TLR10, FLT4, GSG1L, CDHR4, IFIT3, TICAM2, TMEM125, CORIN, STAT4, LHFPL1, GPX3, AGXT2, LCN2, GPR183, KCNS3, PHYHD1, SLC12A2, C4BPA, ANKMY1, MAN1A1, CXCL2, BPIFC, PLK3, KRT8, SKAP1, OTX2, SLC39A4, GPR17, SDC1, IL12RB2, IL4R, CCDC116, SAMD9, AMHR2, TIMD4, GTSE1, PLIN5, ISOC1, CDC34, ICOS, GPR6, DAW1, ST18, RFFL, EDA, SYTL5, PRR16, ITGA11, PMCH, MSR1, PLPP2, GBP6, KCNQ4, TMEM143, VAMP1, STX11, SLC5A7, PRSS35, MOBP, PLP1, RSAD2, VWA1, HMBS, IL17D, ZNF536, MYO3A, CD69, PAQR6, GABRR1, HK2, SLAMF7, MELK, SLCO3A1, RARRES1, STARD4, CDKL3, TNFRSF11B, SHROOM4, KLF4, PLA2R1, CENPF, IL13RA2, C1QA, ETNPPL, ACAP1, CD274, UBE2D2, SCML4, CDC42EP1, ZDHHC9, MBP, PAPPA2, GYG1, CCDC172, WNT7A, CA14, MAMDC2, SERPING1, CD27, HBQ1, NR4A3, CLDN11, PALM3, TRIM59, IQCF2, TEC, INSC, HPCA, CXCL9, NPSR1, MZB1, GIMAP4, ARID5A, INSYN2A, COL6A2, PDE6A, FRMD5, TKTL1, GRK5, CCDC24, GPR62, ARMCX2, ITGA4, ELL3, CD8A, ROR2, NMUR2, MAB21L1, CILP2, ITPRIP, CCDC57, TENT5C, ELK1, TENT5B, FBXO24, CFAP221, CRTAM, TEKT1, RDH5, LY9, UMODL1, MBOAT1, RPGRIP1, CYP19A1, CCNT1, SERPINB7, THEMIS, MMP1, SULT2A1, CTSW, VILL, RIPK4, FAM111A, C1orf159, CHRM5, ICAM2, HSPA12A, C2, PNPLA3, CTSS, ESRP1, MYH1, CYTIP, CHST9, SEMA6B, KCTD11, ZNF648, SFRP5, RSPO3, ADSS1, ZBTB32, KCNJ13, TMEM134, HGD, SIT1, IL18RAP, PLEKHG3, UBA7, SLAMF8, IL7R, P2RY10, SLC44A1, CA12, SLC39A11, HR, MYO1G, EFHD1, POU3F1, PCSK6, XKRX, BCL2L14, MAP4K4, FAM216B, BCL2A1, NMBR, SLC45A3, TESK2, IL15, SCUBE1, HTRA3, TP53INP2, ANGPTL5, SMTNL2, DEPDC1B, LRRC23, DUSP26, SFN, KMO, ZNF567, WSCD1, HAPLN2, RUNX3, TJP2, PLG, SLC23A1, FAT2, TMEM176B, ERICH5, FA2H, RET, MAB21L3, ANXA13, SIGLEC1, PRRG1, FMO1, TRIM67, MFAP3L, TNFRSF9, TBC1D10C, JAM3, MC4R, CASP10, TMPRSS9, OAZ3, CFB, PLAC8, LY75, OLIG1, NPC1, MUC15, HCRTR2, DRC11, CDX4, SEMA4D, LMO1, MX2, STXBP2, CFAP144, CXCL10, CDKL1, SELL, HS3ST3B1, UROC1, PLEKHH1, DOCK5, LAYN, CCNB1, RHBDF2, CDH19, IFIT2, CYP2J2, KCNE4, PLXNB3, AMBN, CISD3, PDCD1LG2, PPARG, KRT19, CXCL13, GFRA1, PI15, FGL1, CD3G, KLHDC8A, CD4, ABCB11, FNDC7, HMGCR, TLR7, OCA2, CCDC33, SELP, EGFL6, ANGPTL2, MCAM, GJB1, CPNE2, ALOX15, TMEM98, CTNNA3, PARP14, STEAP4, ERMN, GPR37, GUCY2C, ABL1, APOD, SLC13A4, WNT10B, MPDU1, BCAS1, RASGRP4, OPRK1, ELOVL1, MR1, TIFA, SPAG6, PLK5, NEURL2, DRC7, ITK, GCK, CASQ1, MYO18B, LYZ, S100A4, FGF12, IL2RG, FIBCD1, OASL, OTOGL, GALNT14, HGF, LIAT1, ZBP1, ETNK2, CRABP2, ATP6V1C2, C7, NKX2-2, CFAP251, VDR, ECEL1, NDE1, LSS, S100A6, TFEC, ISL1, ADGRL3, SRD5A2, ALDH1A2, GPR3, RGS14, RAD54B, ISM1, TMEM191B, ZNF488, RLBP1, FCGR2B, CDC42EP2, LRRC39, SDSL, SIRT2, SEMA3D, SGK1, PKD2L1, ACSM3, SGCD, WFDC3, ISG20, SERPINA5, MAP4K1, RAB11FIP5, ARRDC2, S1PR5, NFASC, EMILIN2, PAIP2B, LPAR2, LYVE1, CLEC7A, PHGDH, MARCO, DNTT, KRT27, IFI30, AGPAT2, CD180, GALNT12, C4A, CD300LG, TRPV3, PRR5L, STRN, ARSB, DNAH1, RASL10A, PDGFC, CIMIP2B, PLA2G2D, ANLN, RAB7B, TLL2, RNF208, TMEM117, FGFR4, ANHX, HOATZ, NSDHL, DDX60, CCL25, MSC, ASF1B, CNP, FAM81B, PON3, CCKAR, MMAB, CDCA3, TLR8, CTSL, SRPX2, OTC, BTG4, CD1A, CWH43, COLEC11, NXPH3, CD96, APLN, STYXL1, MCOLN2, NCF2, HOXD1, HERC6, IL16, IRAK4, INSYN2B, DAO, GPR156, FAM111B, ST8SIA6, MAL, SLC17A6, DNALI1, AKAP19, SLAMF6, SLCO1A2, SCN4A, ZMIZ1, IRF1, GJC2, ADGRG2, CTSH, TRIM10, SLC9A2, MS4A7, RYR1, LDLRAP1, PROX1, GBP1, KCNE3, CYBB, TOGARAM2, FBXO32, ARHGEF19, UBXN11, TNFSF10, SLC9B1, IFIT1, IGSF22, TRAK2, ABTB2, SACK1B, PIP4K2C, MEIG1, RHCG, STK31, TMEM26, DSG2, BMP1, LRRC18, LTBP2, CPA6, CLMN, TAP2, CNTN5, SURF4, GAL3ST3, CD9, PNOC, MYRF, NEURL1, GCNT1, TNFSF13B, SLC46A2, SLAMF1, TRIM21, DEMA1, IFI44, SLC46A1, KIF20A, MPV17L2, ZNF37A, ARHGAP30, CSF3R, GNAO1, TUBB4A, TESPA1, CCL2, COG7, CFAP126, KIF13B, PIP4K2A, CLDN19, SLC25A13, ATP10B, QDPR, PLEKHB1, FAM163B, MYH2, SARDH, C1R, LDLR, HAP1, RHOG, ZNF326
